Source: Rummagene, which extracts columns of genes from supplementary tables. Genes are given as human symbols even where the study used another organism, and not in the table's order.

Genes (17): ADAMTS1 ALOX15B ANPEP AREG ATF3 AZGP1 CXCL14 ERG FGG JAG1 MAGEA4 POU4F1 RNASEL SFRP4 TIAM1 VAV3 VCAN
Column: gm39.nxml--Gene_CNV
Caption: MG and are known to be involved in, and important for, prostate cancer (Table **5**)  Features for prostate cancer selected by MG and known to be involved in this type of cancerSFRP4VCANALOX15BMAGEA4ANPEPPOU4F1CXCL14RNASELGDEPERGAREGVAV3ADAMTS1AZGP1TIAM1FGGATF3JAG1

Paper: PMC2684660
